Source: Rummagene, which extracts columns of genes from supplementary tables. Genes are given as human symbols even where the study used another organism, and not in the table's order.

Genes (28): ADAMTSL1, AIMP2, ARHGAP11A, ATP10B, C1QTNF9, C5orf34, CADM2, CD276, CEACAM1, CHEK2, FAM151B, FGA, FUT6, GNMT, GPER1, MACROD2, MYBL2, PAPPA2, PCDH11Y, PCNA, PGA3, POF1B, PPA1, PSG8, RAD51D, S100A3, S100B, SYNE1
Column: 12935_2020_Article_1554.nxml--Genes
Caption: conducted for the regulatory roles of selected differentially co-expressed genes on cancer cells (Table **2**)  Review for the regulatory roles of selected differentially co-expressed genes on cancer cellsCEACAM1ATP10BFUT6PSG8ARHGAP11AC5orf34FAM151BCHEK2AIMP2RAD51DPOF1BPPA1S100A3PCNAMYBL2CD276PGA3GIFGPER1FGASYNE1GNMTMACROD2PCDH11YC1QTNF9S100BADAMTSL1CADM2PAPPA2

Paper: PMC7517696
